Paper: PMC9257137
Source: Rummagene, which extracts columns of genes from supplementary tables. Genes are given as human symbols even where the study used another organism, and not in the table's order.

Column: DataSheet2.xlsx-Table_S7-Unnamed_14
Caption: Click here for additional data file
Genes (11): TNIP1 TBK1 MOB3B SDR9C7 KIF5A NAB2 GPX3 UNC13A XPOT MYO1A C9orf72

Column: DataSheet2.xlsx-Table_S8-Supplementary_Table_S8_The_summary_of_mapped_genes_using_three_methods_including_positional_eQTL_and_chromatin_interaction_mapping
Caption: Click here for additional data file
Genes (57): TRAPPC10 AGAP2 KIF5A MOB3B PWP2 RBMS2 CNPY2 PIP4K2C ATP5F1B RPL41 SHMT2 MYL6 NACA TIMELESS C9orf72 B4GALNT1 TNIP1 RBM22 NAB2 STAT6 CFAP410 HSD17B6 TBK1 XPOT GM2A GLS2 UNC13A MYO1A STAC3 PLAA DDIT3 NXPH4 COXFA4L2 SPRYD4 ATP23 PRIM1 PFKL MYL6B CAAP1 MARS1 STAT2 AGPAT3 IFT74 NEMP1 IFNK DPY19L2 GPX3 C12orf56 IL23A RRP1 ZC3H10 EEF1AKMT3 SDR9C7 ESYT1 LEMD3 BAZ2A TSPAN31

Column: DataSheet2.xlsx-Table_S8-Unnamed_1
Caption: Click here for additional data file
Genes (56): TSPAN31 PRIM1 ZC3H10 EEF1AKMT3 SHMT2 STAT2 UNC13A ATP5F1B GLS2 CAAP1 ATP23 SPRYD4 PFKL CNPY2 TIMELESS MYO1A BAZ2A RBMS2 C12orf56 DPY19L2 NACA HSD17B6 PWP2 AGPAT3 NEMP1 LEMD3 TBK1 NXPH4 GPX3 KIF5A IL23A MYL6 DDIT3 RPL41 CFAP410 COXFA4L2 PIP4K2C B4GALNT1 ESYT1 NAB2 IFNK TRAPPC10 AGAP2 RBM22 GM2A MYL6B IFT74 TNIP1 MOB3B C9orf72 PLAA XPOT RRP1 SDR9C7 STAT6 STAC3

Column: DataSheet2.xlsx-Table_S8-Unnamed_7
Caption: Click here for additional data file
Genes (57): PWP2 MYL6 TRAPPC10 ZC3H10 PLAA TBK1 RBMS2 IL23A NXPH4 STAT6 EEF1AKMT3 SHMT2 GPX3 TNIP1 ATP5F1B RPL41 CAAP1 NEMP1 RRP1 XPOT GM2A PIP4K2C ESYT1 AGAP2 B4GALNT1 SPRYD4 IFNK NACA DPY19L2 MYO1A PFKL DDIT3 STAC3 IFT74 C9orf72 UNC13A BAZ2A GLS2 TIMELESS NAB2 KIF5A CNPY2 FNDC3A STAT2 MYL6B C12orf56 RBM22 COXFA4L2 LEMD3 MOB3B CFAP410 ATP23 AGPAT3 PRIM1 HSD17B6 SDR9C7 TSPAN31

Column: DataSheet2.xlsx-Table_S9-Unnamed_3
Caption: Click here for additional data file
Genes (22): DDIT3 TNIP1 RBMS2 MARS1 ATP23 SPRYD4 CFAP410 STAT2 IFNK PRIM1 EEF1AKMT3 CNPY2 STAT6 NAB2 LEMD3 BAZ2A MOB3B GPX3 PFKL RRP1 NEMP1 C9orf72

Column: DataSheet2.xlsx-Table_S9-Unnamed_12
Caption: Click here for additional data file
Genes (21): C9orf72 DDIT3 GPX3 PFKL CFAP410 NEMP1 NAB2 SPRYD4 IFNK BAZ2A EEF1AKMT3 RRP1 PRIM1 CNPY2 LEMD3 STAT2 MOB3B RBMS2 STAT6 TNIP1 ATP23

Column: DataSheet2.xlsx-Table_S10-Unnamed_2
Caption: Click here for additional data file
Genes (30): DYNLL2 NDST2 KIF5A MIS12 GPX3 PCP4L1 TM6SF1 CTSB NR1I3 TNIP1 SCFD1 SPATA2 ZDHHC7 B4GALNT1 G2E3 GGNBP2 TRIP11 SLC35E1 ACSL5 DHRS11 CHCHD1 ZSWIM8 RPL26L1 ZDHHC6 UBE3D C9orf72 PIP4K2C MYO19 DENND6B ZNHIT3

Column: DataSheet2.xlsx-Table_S11-Unnamed_2
Caption: Click here for additional data file
Genes (19): G2E3 TNIP1 C9orf72 B4GALNT1 HDGFL3 OS9 TRIP11 SCFD1 RPL26L1 GGNBP2 CTSB CHCHD1 ZNHIT3 KIF5A GPX3 ARFGEF1 CTDSP2 ZSWIM8 MYO19

Column: DataSheet2.xlsx-Table_S12-Supplementary_Table_S12_The_significant_ALS-associated_genes_identified_by_JTI; DataSheet2.xlsx-Table_S12-Unnamed_1
Caption: Click here for additional data file
Genes (17): TRIP11 DHRS11 B4GALNT1 TNIP1 SCFD1 C9orf72 SLC9A8 ACSL5 PIGU CAMK4 PIP4K2C PLOD2 DYNLL2 ZNHIT3 GGNBP2 NSD2 SNAI1

Column: DataSheet2.xlsx-Table_S13-Supplementary_Table_S13_The_summary_of_colocalization_analysis_between_gene_expression_and_ALS_across_tissues_sorted_by_PP4_descending
Caption: Click here for additional data file
Genes (39): ANXA6 SLC36A1 G2E3 NEMP1 TBC1D30 GPX3 PRIM1 NDUFB1 PFKL EEF1AKMT3 ACSL5 ZDHHC6 TRIP11 AVIL CREBRF DDIT3 RASSF3 TBK1 MARS1 COCH C9orf72 SPRYD4 BNIP1 METTL1 FBLN5 STAT6 CPSF2 TNIP1 ATXN3 SCFD1 MOB3B CFAP410 CNPY2 RBMS2 STAT2 ATP23 LEMD3 NAB2 TC2N

Column: DataSheet2.xlsx-Table_S13-Unnamed_1
Caption: Click here for additional data file
Genes (42): ATP23 TEK STAT6 ZDHHC6 ABHD8 ATXN3 GPX3 TRIP11 SCFD1 AVIL RBMS2 MOB3B STAT2 TBK1 FBLN5 MARS1 G2E3 PRIM1 PFKL SLC36A1 RASSF3 CFAP410 SPRYD4 BNIP1 TNIP1 CPSF2 EEF1AKMT3 METTL1 CNPY2 NDUFB1 TC2N LEMD3 TBC1D30 NAB2 ACSL5 ANXA6 RRP1 COCH C9orf72 NEMP1 DDIT3 CREBRF

Column: DataSheet2.xlsx-Table_S14-Unnamed_2
Caption: Click here for additional data file
Genes (12): SCFD1 GPX3 MYO19 ZNHIT3 C9orf72 GGNBP2 NDST2 DYNLL2 TRIP11 PLXNB2 PLOD2 TNIP1

Column: DataSheet2.xlsx-Table_S15-Unnamed_2
Caption: Click here for additional data file
Genes (36): ZDHHC7 GGNBP2 OS9 DYNLL2 MYO19 SLC35E1 HDGFL3 MIS12 TRIP11 NR1I3 RPL26L1 NDST2 PIP4K2C PLOD2 CHCHD1 DHRS11 CTSB TNIP1 ACSL5 SPATA2 DENND6B GPX3 PCP4L1 SCFD1 TM6SF1 ARFGEF1 ZSWIM8 UBE3D G2E3 B4GALNT1 C9orf72 CTDSP2 KIF5A PLXNB2 ZNHIT3 ZDHHC6
